Paper: PMC6828958
Gene lists read by software from the paper's tables and supplementary files (Rummagene). Names were converted to human gene symbols, whatever the organism studied; row order is not kept.

Column: Table_1.docx-1-Gene
Caption: classification. (D) Distribution of pathogenetic variants encountered per gene (see Appendix 2 in the **Supplementary Materials**)  Click here for additional data file
Genes (100): CP, CACNA1B, VPS16, CHD2, POC1B, SLC39A8, ATP7B, GNAO1, WDR45, ANO3, FBXO7, VAC14, MBIP, PINK1, SCN1A, ARFGEF2, DNAL4, CACNB4, TH, SCN8A, GRIN1, PITX3, DBH, SYT1, PLA2G6, TOR1A, TPH2, GNAL, MR1, PRKRA, TBCK, QDPR, GABRB2, PRRT2, AR, KCNK18, TBCD, CNTN2, SYNJ1, ATP13A2, DNAJC6, SLC2A1, TBC1D24, PARK7, KCTD17, ARX, SLC25A19, SLC30A10, COASY, SGCE, PCBD1, FOXG1, SLC1A3, KMT2B, NUP62, CSNK1D, GTPBP2, PANK2, FA2H, SLC5A1, ADAR, MED20, DDC, SPR, COL6A3, ADCY5, SLC39A14, TPH1, RELN, THAP1, C19orf12, TUBB4A, PDE10A, SLC16A2, SCN2A, TBL1XR1, KCNA1, ATP1A2, PTS, TAF1, SLC18A2, ADRA2B, SETD5, CACNA1A, ATP1A3, NKX2-1, PNMT, GCH1, SLC19A3, SLC6A3, PRKN, TBCE, CDKL5, CIZ1, STXBP1, FTL, RAD51, COMT, KCNQ2, PNPO
